Paper: PMC8410947
Gene lists read by software from the paper's tables and supplementary files (Rummagene). Names were converted to human gene symbols, whatever the organism studied; row order is not kept.

Column: 41467_2021_25546_MOESM8_ESM.xlsx-Fig_2a-Unnamed_1
Genes (270): TMA7, SNX6, TCOF1, MACF1, NASP, RPL14, STRN4, MVB12A, BORCS5, NUDT12, PRPSAP2, WASHC2C, SYAP1, CLINT1, PPP1R12A, TMPO, ZMAT2, MOB3B, EIF4G1, USP5, VARS1, PABPC1, SRGAP2, EPB41L2, OCLN, G3BP1, STMN1, GGA3, CFDP1, PSME3, SCRIB, NACA, MKI67, RUVBL2, ZFYVE16, ITGB1, OCRL, MARCKS, HSPA1B, RNMT, DCTN4, NAP1L1, PDCD5, NUDT21, PMS1, TBC1D24, USP15, PARK7, ELP4, CCDC43, HNRNPU, RTRAF, HAT1, FASN, TRIM28, NUDCD2, CDV3, PHGDH, EIF4B, TAGLN2, WNK1, EIF5, PSMA1, PSME3IP1, PTMA, SH3GL1, EIF3A, LASP1, BNIP1, STRAP, ENO1, TBC1D10B, EZR, ANKRD17, AFDN, NUCLEOLIN, FLNA, SF3B2, SLC29A1, CNOT12, ZYX, NUP50, CCT8, MAP4, AHCYL2, DPH7, ZC3H15, DOCK7, PRRC2C, PRRC2A, MAPRE1, BPNT1, ABI1, SERBP1, NUDT5, TRIR, CYLD, RDX, STEEP1, HINT1, SRP68, MAPT, SHTN1, DENR, APEH, SNCA, CWC27, SDCBP, SKP1, HSPH1, FKBP3, CTTN, MYH9, GPI, MTDH, MAP1B, ZCCHC3, RPA1, CDC37L1, SPART, TES, HNRNPA1, ANXA1, RABL6, BLMH, CHMP4B, LIMA1, NEK9, CFL1, LZTFL1, PFN1, EIF3J, COX6B1, ENSA, EDC4, BUD13, CHMP5, AHNAK, PAK2, GTF2F2, GDI2, STIP1, LRRFIP1, EDF1, SNCB, ARHGDIA, SAFB, BOLA2, PAICS, TWF2, RANBP3, AP3S1, CACYBP, AHCY, RANGAP1, CEP170, CIAPIN1, PTMS, G6PD, AIF1L, TMSB10, AASDHPPT, RPS20, TSN, CORO1C, JPT1, UNC45A, RABGAP1, ATXN2L, INPP5B, CNN2, VCP, DIAPH1, HMGA1, SPAG9, PDLIM5, PDAP1, FAM114A2, RANBP2, NUDC, LMCD1, IGBP1, PCNP, EEF1B2, PDLIM1, DBNL, HDGFL2, REPS1, EFHD1, CALD1, KHSRP, CDC123, COPZ1, PKN1, MAVS, MYO6, DDX46, STK26, DHX38, HARS1, SF3B3, HNRNPK, ANXA2, AHCYL1, CCDC6, ACOT1, PRCC, SEPTIN9, GGA1, FUS, CSDE1, BRCC3, ATG3, ACLY, NMT1, PYM1, EIF5B, USP7, AKAP12, HNRNPF, SOD1, ILF3, KIF23, LZIC, ZRANB2, SYNRG, SLK, ARPC2, SNRPD2, SPTAN1, MCRIP1, SUGP2, FAM107B, PABPN1L, DPYSL2, PEA15, EIF3G, SNX2, PSAT1, TBCA, DCTN2, PLIN3, CDC37, NCAPG, PRDX1, SYMPK, DYNC1I2, NUDT9, UBE2V1, PIN1, TTC1, NPM1, CNN3, AGFG1, RPLP1, FAM50A, LBR, CLIP1, EEF2, CD2AP, CTNNA1, EFHD2, PPA1, PFDN2, VIM, MAGOH, TLN1, HSP90AA1, SMN1, DUSP3

Column: 41467_2021_25546_MOESM8_ESM.xlsx-Fig_2b-Unnamed_1
Genes (667): PPP2R5D, DAG1, CCN1, LTBP4, MAN2B1, CHMP4B, CNN3, HELLS, CTSB, B4GALNT3, GALNT7, RABL6, CRELD2, ATP6AP2, PAICS, SRPX, DSC3, MLEC, ACLY, CPVL, CNPY3, IGFBPL1, TIMP3, SMARCA5, PLIN3, BSG, MAPRE1, FSTL1, PLXNA1, GAS1, PAF1, SPAG9, UNC5C, PDAP1, EXT1, SOD1, SEMA3E, CTSD, POGLUT1, LMAN2, EPHA4, HSP90B1, LAMB1, CD109, PDGFC, MYH9, CTNNA1, VLDLR, CD2AP, NELL1, PCDHGA11, TGFB2, EDF1, PRCP, ANXA1, LBR, GLG1, INPP5B, PYM1, NACA, SH3GL1, NOMO1, TWF2, ERO1A, JPT1, CLSTN2, FGFR2, MELTF, FREM2, STRN4, ATRN, SUMF2, PCSK6, ADAMTS3, TRIM28, NELL2, SEMA3F, OCRL, ACVR1B, FLNA, RPS20, SYNRG, CD46, CHID1, JAG1, NDNF, CGREF1, TTC13, NPTX2, MESD, CCT8, AHCYL1, EPDR1, C6orf120, CA12, CRTAC1, PTPRU, CALR, AHCY, ANKRD17, HSPG2, VEGFB, TSN, DDOST, MACF1, CRISPLD1, RPL14, PTPRD, TGFB1, CDH2, SNRPD2, MDGA1, IGSF8, CR2, PSAT1, VCP, WASHC2C, ITGB1, SERBP1, USP24, MFGE8, LNPEP, OAF, PFN1, ATP6AP1, SEMA3D, LSR, TNFRSF10D, COL6A2, PDLIM5, RUVBL2, PRSS12, STK26, NPC2, ADGRG6, TNC, FAM3C, HYOU1, GLCE, MATN2, UNC45A, ASCC3, CCT2, PPIC, METRNL, SPOCK1, CORO1C, F11R, FAT3, FGFR1, SELENON, P4HB, B4GALT3, EIF3A, PLD3, EZR, LPL, B4GALT1, GXYLT1, MINPP1, EFNB2, NUDT5, NCAM1, ROBO2, TBC1D23, GLA, PCDH19, ALCAM, CUTA, FURIN, HDGFL2, WIF1, NOTCH1, FAM20B, SPRING1, TIMP1, NCR3LG1, P3H1, COCH, MOXD1, RANBP2, DSG2, SDCBP, ARHGAP35, CDC123, ADO, ATG3, GGA3, ELP4, SPON1, NMT1, PTPRF, LGALS3BP, FBLN1, DCBLD1, DBNL, EGFLAM, LTBP1, SDF4, NUP50, LRP1, HARS1, PLXNB2, SEMA6A, CALD1, ERAP2, NRCAM, PTPRK, PODXL, PDGFD, TMA7, NCAPG, CHMP5, CELSR2, EPB41L2, BIRC6, NID1, ACTMAP, PDGFA, CSPG4, CACYBP, LIPA, HNRNPM, USP5, GPC6, L1CAM, SPART, ST3GAL6, OCLN, SDK1, GNPTG, LRRC4B, ST3GAL4, ZFP91, PMS1, PRCC, AP3S1, LAMC1, ZC3H15, DCTN4, GOLM1, USP15, FKBP3, TRIM25, GNAS, NME3, PPT2, GAA, ILF3, ERP29, B3GNT2, PTMS, NUDCD2, FUS, BMP1, NAP1L1, PRDX1, CSDE1, SLC44A1, ATF7IP, QPCTL, PAPSS1, SF3B3, REPS1, NRP2, CTSC, NPPC, RPS2, JAG2, CLSTN1, XYLT2, B4GAT1, MANSC1, ADAMTS1, SUGP2, EDIL3, SEMA4D, SIL1, SLK, TPST2, PDIA3, P3H4, IL6R, FRAS1, ROBO1, ABI1, COPZ1, TES, MAN2A1, MIA3, SERPINE2, TMPO, NECTIN2, CILP2, PCMT1, PSME3IP1, FAM114A2, NEO1, PAK2, EIF3D, MMP2, TFRC, EFHD2, WNT5A, LAMA4, PROS1, RNASET2, NENF, LRP6, OGFOD3, HLA-C, FAM20C, CTTN, FSTL4, MAPT, CNTN1, EFNA1, THRAP3, B3GNT5, PRRC2C, COL12A1, BRCC3, STC2, GM2A, MVB12A, TWSG1, CFI, ANOS1, PTMA, GANAB, IGFBP5, ORC3, MBTPS1, FLT4, TMSB10, SIRPG, CDH1, NUDC, SYMPK, ACOT1, DPYSL2, PLAT, SUCO, APOE, SUSD5, RTRAF, AKAP12, CACHD1, TOR1B, NUCKS1, CTSL, HTRA3, EPHA7, EFNB1, CCDC6, PGD, SLIT2, HSPA5, EFNA5, B2M, AFDN, NUDT21, PODXL2, PLOD1, PRDX6, PDCD5, HINT1, MYO6, PSAP, LRP11, HEXA, NUDT12, CRELD1, MAGOH, PARK7, MAP4, CDH4, ENPP2, FASN, GAS6, TAGLN2, TENM3, STAMBPL1, WSCD1, PLA2G15, CPD, MDK, JAM3, SAFB, CTSZ, SLC38A10, SDK2, HSPA13, ATP1B1, ZCCHC3, ULBP2, NASP, ZRANB2, CHST3, CNN2, PAPLN, CWC27, LAMA5, CANT1, APLP2, BTD, HMCN1, FUCA2, CHST14, PDLIM1, MAP1B, TLN1, NEK1, EXOSC10, CADM1, EIF4B, LAMA3, FN1, EFEMP1, TOR1A, COL14A1, FAT1, CSF1, FBN2, FAM107B, KHSRP, ATXN2L, COL4A1, TBC1D10B, HS3ST3B1, FNDC1, MAN1B1, COL6A1, NUCLEOLIN, MCRIP1, PPT1, CADM4, B4GALT4, FLRT3, LOXL1, RANGAP1, MAN1C1, APP, SMN1, SRP68, CEP170, NTN4, OLFML2B, ACE, XRCC5, NONO, QPCT, VARS1, CDHR1, PCOLCE2, PSME3, MKI67, VSTM2L, SORT1, LOXL2, HAT1, FBN1, COL4A2, SCRIB, LGI3, ARL15, NPTXR, CANX, LGMN, LRP8, CHGA, L1TD1, PDGFRL, TIMP2, ARSK, STEEP1, EEF2, TFPI, SPTAN1, DHX38, SF3B2, SGCE, CFDP1, MET, RNMT, PCDH7, SEMA3A, HSP90AA1, ENTPD6, RDX, EMILIN2, ZMAT2, CLINT1, COL2A1, CDNF, GPC4, QSOX1, SNCB, GLB1, GALNT6, LGI2, EXT2, PTGFRN, USP7, PTK7, ZFYVE16, PCDHGB1, EXTL2, PFDN2, COL5A1, GCNT1, ITGA4, COL21A1, NPM1, ADAM11, CDC37, EFHD1, NDST1, PPIB, NRP1, LAMB2, PLOD2, GNS, PSMG1, TTC1, PTPRG, C1GALT1C1, CNOT12, HNRNPA1, SYAP1, LDLR, MANBA, VIM, MCAM, NUDT9, PABPN1L, LAMA1, HEXB, VCAN, BUD13, HNRNPU, LRP2, SEPTIN9, CTSV, CDC37L1, PDIA6, SNCA, HMGA1, HTRA1, HNRNPF, IFI30, MAN1A1, ENDOD1, GRN, SFRP1, ADAM22, CIAPIN1, HSPA1B, CMTR1, CLU, LIFR, EIF4G1, LTBP3, BPNT2, RFNG, GALNT14, SPINT2, ENSA, DOCK7, MGAT5, NAGLU, LMAN1, TXNDC5, PRDX4, NEK9, RPA1, NUCB2, PVR, MEGF11, ARHGDIA, PHGDH, GFRA1, EEF1B2, AIF1L, SPINT1, HSP90AB1, GALNT10, MANF, CEP350, GPC3, PCSK5, CDON, HLA-A, RECK, SEMA7A, LRP5, LASP1, IGBP1, NPTX1, FKBP7, TRIR, SVEP1, BPNT1, PXDN, DCTN2, BMP6, IGF2R, UGGT1, FST, NTN1, CFL1, FAM50A, CTBS, GGH, GDF11, DSC2, GALNT4, NID2, POP4, CPE, PDIA4, IGFBP2, C1R, SULF2, GPC1, CDV3, LZIC, KIAA0319L, F2RL1, GALNT2, BTN2A1, SLC3A2, SMOC1, TXNDC16, CLSTN3, DDX46, PKN1, SUB1, MOB3B, GGA1, PRRC2A, HLA-B, ZYX, HDLBP, CD55, COLGALT1, EPCAM, TCOF1, GALNT16, TGFBR3, CRTAP, STMN1, WDR70, SEMA3C, AGRN, SERPINF1, FAM3A, B3GAT3, EIF3J, PAM, ST6GAL1, G3BP1, PEA15, PLOD3, PCNP, PRKCSH, NUCB1

Column: 41467_2021_25546_MOESM8_ESM.xlsx-Fig_S4-Unnamed_1
Genes (574): VCAN, PLG, LDHA, CTSC, MYL6B, FUCA1, EIF4G1, RBP4, COL2A1, GGH, GOT1, EEF1A1, SNRPD2, PXDN, RANBP1, CHID1, CFH, LTBP1, PLOD1, FASN, YWHAG, RBBP4, PAICS, TLN1, HNRNPL, NEO1, CILP2, KNG1, CP, HPRT1, PRDX2, ATP6AP1, HSPA13, KLKB1, PRDX6, PDCD5, AKR1B1, ADAMTS8, PLS1, EDF1, PPIH, C7, LAMC1, CLEC3B, NME2, MRPL12, PRPF19, CCT4, TWSG1, EFNA5, PPM1G, PFAS, RPLP2, HNRNPA2B1, IFI30, GAPDH, PSMA4, CKMT1A, CANX, TUBA1B, A2M, ENO1, PEPD, PGK1, CKB, ANP32A, SLC1A5, PAM, APOE, MIF, MBTPS1, HNRNPA3, PRDX1, MAN2A1, FBLN1, IGF2, TXNRD1, PDIA3, SUMO4, POTEI, UBA1, LSR, FN1, ELOC, EFNA4, AHCY, PCSK5, PSMC6, F11R, STIP1, EMILIN2, DDX39B, KRT2, POTEF, XRCC6, LAMA1, MATN2, PTPRK, SRSF3, HARS1, SLIT2, PROCR, HMGB1, IGFBP7, PCSK6, GPS1, STMN2, PPP2R1B, EIF6, NPTX2, KRT1, ITIH2, F9, FNDC1, PSME2, CD44, LUM, DSG2, ERH, WARS1, PLAT, PPA1, NUCB2, EXT2, APOC3, HS6ST2, HNRNPDL, RAN, LDHB, PTGFRN, TRIM28, EFNA1, ITIH4, CTSV, LAMA4, COL4A2, CD81, RDX, SERPINF1, SLC39A10, SRRT, NRP1, NELL2, SERPINH1, HNRNPK, SNRPD1, TARS1, GSN, HP, GM2A, RCC2, MMP2, GANAB, CSF1, CD9, DHX15, RPS3A, FSTL1, B4GAT1, HMGN2, EEF2, TXNDC17, COL18A1, LRRC4B, GLA, HNRNPAB, PVR, CTSB, TXN, ACOT7, HSPA1B, ATP6AP2, GPI, APLP2, KPNB1, QSOX1, CD320, TPT1, PPIB, CCT5, EIF3F, TCP1, NPM1, MYDGF, PRKCSH, PRSS1, API5, TPP1, RACK1, QPCT, KHDRBS1, EIF5A2, EPRS1, NAXE, SERPINA10, ECM1, PEBP1, FSCN1, EIF5A, LGALS3BP, B2M, ATRN, HSP90AB1, FHL1, ARHGDIA, PPT1, KRT9, DIPK2A, CRTAC1, RPA1, ULBP2, IGFBP2, RUVBL1, UBE2D3, EPB41L2, APRT, SET, SSB, GTF3C5, PPA2, CAPZB, NUCKS1, YWHAB, B4GALT1, MDK, HSPA4, TNC, F5, PTGES3, PTBP3, GDI1, RPLP0, OAT, SERPINA7, SMCHD1, MT1G, GSTO1, MINPP1, CTSA, PTK7, UBA52, APOA1, CTSD, PNP, PKM, LAMA5, KCTD12, HSPA6, COMP, TIMP1, C3, APOA4, PGAM1, CBR1, SERPIND1, HSPG2, SERPINC1, CLIC1, FKBP4, PSMA3, RPS3, CANT1, ASAH1, FBN1, UBE2I, PSMA6, CMBL, PSAP, COL6A1, GAA, IPO5, CDH2, TUBB2A, EIF4A1, MEGF8, HMGN1, EEF1G, SPARC, ANP32B, NUCLEOLIN, NTN4, ENAH, MAT1A, PAFAH1B2, ACAT2, GLOD4, PSMA1, NPTX1, NPC2, PPIA, CCN2, TUBB, GNB4, CNBP, CBX3, GALNT2, CLSTN2, TBCA, PGD, OSTN, AFP, PSMA2, LGMN, TRAP1, HNRNPU, C1QBP, CCT8, BSG, G3BP1, HNRNPF, H2AZ2, NONO, TPM4, CAPZA1, EXT1, PFN1, SP100, HSPE1, PTPA, LTA4H, RNASE4, HRG, COL5A1, VCL, LMAN2, STC2, EZR, NAP1L1, ADAMTS1, ENPP2, EIF3J, MFGE8, TPI1, VNN2, GOLM1, C9, TALDO1, CLTC, DNAJC8, PSMC3, S100A11, SCG3, CTSZ, NUCB1, NEU1, ENOPH1, GART, ACTB, RPSA, ACTBL2, HDGF, EEF1D, PDGFRL, DSTN, PTX3, PCNA, ACTR3B, GDI2, YBX1, RNASET2, HSP90B1, PLBD2, EDIL3, TCOF1, CALR, LAMB1, ACTN1, ITIH1, HPX, DMBT1, ENO2, TAGLN2, STMN1, P4HB, PRDX3, CCT3, HLA-A, CNPY2, HEXB, CSE1L, AP1B1, MATR3, FAM3C, GRN, AHSG, HNRNPD, PDIA6, THBS1, EIF4B, NPPC, TGFB1, HSP90AA1, PSMB6, DCTPP1, HNRNPH2, ALDOA, NME1, AK2, TUBB8, GAS6, BLMH, TIMP2, CCT2, AGRN, NPEPPS, SF3B2, RCN1, CUTA, CST3, CADM4, HNRNPA1, CHST14, SPON1, PARK7, HNRNPR, VNN1, CORO1C, F11, PZP, DDTL, PRDX4, ACYP1, UBE2N, YWHAH, PKLR, CNTN1, CKM, F2, PPP2R1A, MYH9, SDF4, GC, PARP1, EIF4A2, CDH4, C4A, TKT, EFNB2, COL4A1, ILF2, TUBB4B, TUFM, VTN, SUMO2, COL14A1, UCHL1, RPLP1, CAND1, FMR1, PSAT1, PSMD11, PGLYRP2, SYNE1, DDB1, NID1, TMPO, USP48, PSME3, DAG1, MSN, SERBP1, EPHA7, GLB1, H2AJ, LYPD6B, H2BC5, APP, BASP1, CD109, PRPS1L1, KRT81, CAPN2, KPNA4, PGLS, SYNCRIP, CCT6A, XRCC5, GALNT7, PRMT1, FUCA2, SAE1, FSTL4, RPL5, ENO3, TXNDC5, ALB, HDGFL2, COCH, SEMA3A, LTF, PDGFA, SUB1, ATAD2B, TICRR, BLVRA, PCOLCE2, FREM2, ACLY, SYT14, ALDOC, PSMB4, ACTN4, SUPT16H, YWHAZ, FBN2, PDCD6IP, TUBA1A, CPVL, CTSL, ACTC1, APOH, NID2, CALU, PCSK1N, CPE, DNASE2, RGPD2, CLSTN1, VIM, LMNB2, CLSTN3, CLU, LOX, UBA2, NUDT5, HINT1, LAMB2, HSPA8, DDX17, CD55, HEXA, PTPRG, DSC3, FKBP1A, PCBP2, PDIA4, EFEMP1, GLO1, PCMT1, LTBP3, CCT7, FLNA, KRT75, MDH1, SFPQ, LTBP4, YARS1, CFL1, DHX9, LGALS3, YWHAE, PRCP, PDGFD, SMOC1, SEMA6A, PSMA7, RPS15, HSPD1, YWHAQ, ITIH3, H4C1, PTBP1, MDH2, HMGB2, H2AC18, VCP, NPTXR, PCOLCE, HBA1, MAN1A1, PHGDH, SOD1, PDAP1, HSPA5
